Source: Rummagene, which extracts columns of genes from supplementary tables. Genes are given as human symbols even where the study used another organism, and not in the table's order.

Genes (8): RPL37A CXCL8 IL24 TMEM158 COL1A1 ACTA2 IL6 TAGLN
Column: ADVS-11-2307129.nxml-Table_1-Gene

Genes (112): TSC22D1 CREB3L1 STAT3 ZNF469 TCF4 STAT2 AHR NFIA HEY1 IRF7 HEY2 PRRX2 NR2F1 ZBTB16 NR4A1 BACH1 TBX2 EGR3 RUNX1 FOSL2 TWIST1 ETS2 CEBPB GLIS3 PRRX1 NFAT5 CREB3L2 KMT2A NFIX RUNX2 ZFHX3 EPAS1 BARX1 HIF1A GLI3 ZEB1 SP110 ASH1L ZNF503 XBP1 SP100 TRPS1 SPEN JUNB ZEB2 RELB NFIC TEAD1 JUND ZBTB38 KDM5B IRF8 GLMP TBX3 KLF13 SNAI2 NR2F2 NR3C1 IRX3 REST RORA SKIL YBX1 MYC TCF12 SMYD3 IRF1 HMGN3 SON JUN PRDM1 TWIST2 FOSB MXD4 HIVEP2 SOX4 ETS1 NFKB1 CEBPD POU2F2 PLSCR1 FOS FOXS1 MSX1 NFE2L2 DRAP1 HBP1 FOXQ1 MSC BNC2 YBX3 ZNF358 STAT1 ZNF532 AEBP1 HES4 RBCK1 EGR1 ZBTB20 SNAI1 MAX EBF1 KLF6 ELK1 NME2 FOXP1 HEYL CAMTA1 MAFB NR2F6 SLC2A4RG MSX2
Column: ADVS-11-2307129-s001.xlsx-ARACNE_AP-ID; ADVS-11-2307129-s001.xlsx-ARACNE_AP-Description

Genes (270): TCF7L1 TCF3 ZNF430 HEY1 ZBTB21 ZBTB40 BMAL2 ZBTB11 RREB1 POU2F2 HMGA2 ZNF770 NFIA DDIT3 RXRA ZNF184 ZNF454 NKX3-2 NFATC4 BACH2 CREM SOX11 SOX4 JUNB MEIS1 BATF3 MEIS3 ERF ZNF460 FOSB GABPA NR2C2 RELA ZNF320 KLF6 ZNF202 SP3 GATA3 ESRRA RBPJ NFIC FOXO1 ZFX TFAP2C ZNF420 ZNF200 FOXJ3 ATF6B TCF12 PAX7 ATF3 PRRX2 SOX9 RELB IRF1 FOS MXD4 NFE2L1 ZBTB17 MSX2 KLF4 HOXC6 ZBTB20 SOX15 ZNF385D ZNF28 ETV1 ZNF646 THRB ETV2 PURA NFE2L3 ZNF446 CEBPA ZNF700 RORB ATF2 ZNF205 NFE2L2 ZBTB39 BATF PAX1 EGR1 VDR ZNF814 ZNF449 BCL11B GLIS2 TFE3 SREBF2 MYF6 FOSL2 NR2C1 TEAD4 ZNF140 E2F1 TFDP1 ZNF433 ZNF579 MAZ CEBPZ IKZF1 ZNF66 RFX7 IRF3 TBP DBP ARID3A NFKB2 IRF9 ZBTB14 GTF2IRD1 SMAD9 DLX2 ZNF354C ZNF100 KLF9 NFKB1 ZNF614 MTF2 SP1 MZF1 STAT5B HMGA1 MYC USF2 MNT SOX17 YY1 ZBTB7B ZNF518A ZNF470 ZNF117 CREB3L1 SOX10 NR2F6 IRF7 BCL6 ETV3 ZNF235 SP4 ZFP64 POU3F1 RFX3 RARA KLF5 MECP2 ZNF580 AR SETDB1 CEBPD IRF4 TBX18 ZNF658 ETV7 ELK3 TCFL5 THRA ARNT RARG VEZF1 E2F3 ETV5 KLF7 NKX3-1 ZBTB25 JUN ELF2 RXRB FOXM1 ZSCAN30 MYCN KLF16 PITX1 FOSL1 MAFA ZNF148 STAT6 NR2F2 JUND ZNF780B ZNF43 ELK4 IKZF3 HOXB2 NPAS2 NR3C1 KMT2B ZFP69B MXD3 ZNF136 TBX2 ETV6 ZBTB7A TCF7 POU2F1 ZNF467 IRF8 PBX3 CEBPB CUX1 MAF ZNF527 MYBL2 MYF5 TEF NFATC3 MAX ELK1 GATA6 SP2 MYBL1 HAND2 RFX5 TFAP2A ZNF610 ZNF677 ZNF558 E2F6 CLOCK KLF3 TBX21 RFX1 STAT1 GMEB2 SHOX2 ZNF577 SKI PATZ1 JDP2 OSR2 HMBOX1 HLF ZNF672 CEBPG GATA2 ZNF480 ZBTB18 EHF ELF1 DRAP1 TCF7L2 ZBTB4 STAT2 SPI1 SREBF1 PPARA LTF FLI1 ZFP69 CDX1 MAFB IKZF2 ZNF217 ZXDC NR2F1 NFYB ATF1 KLF13 SOX18 ELF4 TFAP4 ZNF3 MAFF ZBTB7C ETS1 STAT5A ZNF777 PGR SIX1
Column: ADVS-11-2307129-s001.xlsx-pySCENIC-gene

Genes (138): COL9A2 LPAR1 COL5A2 COL5A1 NTN4 COL4A5 SDC1 TNFSF10 ADGRA2 COL1A1 OMD APP TNF PPIA CADM3 COL27A1 JAM2 SIRPA THY1 COL1A2 COL16A1 LTB GJC1 COL24A1 IGF2 FASLG COL4A6 TNC WNT2 LRPAP1 JAG1 CD93 COL15A1 JAM3 COL6A2 FN1 IGF1 NTN1 COL13A1 CXCL12 TGFB2 COL18A1 COL5A3 COL6A1 ADGRE5 TNFSF12 TNFSF14 WNT7B GAS6 SIRPG DSC2 JAG2 SLITRK6 COL11A1 EREG CXCL10 LTA COL7A1 SDC2 TGFB1 ADM AGRN ADGRE2 CCL22 VEGFA CXCL2 CXCL13 OSM COL3A1 CXCL11 BMP4 COL6A3 FBN1 ENTPD1 COL8A1 SPN FTL SEMA7A SELE PGF IL1RN COL12A1 DKK1 DLL1 EDN1 FGF2 IGFBP3 GJA1 TGFA HBEGF COL10A1 IL1A TGFB3 PDGFB IL11 IFNG LRFN4 CCL19 ANXA1 TIGIT VEGFB COL14A1 SEMA3F COL8A2 AREG MMP2 THBS1 BMP2 SPP1 VWF PDGFC IL1B SEMA4A MPZL1 LGALS9 PTPRS CD55 VCAM1 CCL11 CXCL9 CTSG WNT5A PLA2G2A LPAR3 BMP8A PLAU FTH1 SEMA4D LAMC1 COL17A1 COL4A2 PLAUR COL4A1 SEMA3C SEMA4C TYROBP PDGFA DLL4
Column: ADVS-11-2307129-s003.xlsx-CellPhoneDB-Ligand

Genes (77): TGFBR3 FAS NOTCH3 SFRP2 NOTCH1 ICAM1 PPARD FPR1 PLXNC1 PLXNB2 PTGER3 JAM3 FGFR1 CD44 NRP1 ADGRA2 ADGRE2 SFRP1 NTRK3 CD47 NRP2 PLAUR ACKR3 GJA1 SFRP4 DPP4 PTGFR UNC5B PLXND1 TNFRSF14 IGF2R TNFRSF10B SORT1 RAMP3 SCARA5 ROR2 LRP6 TNFRSF11B PDGFRA AXL PPARA P4HB LTBR MPZL1 OSMR CD46 EPB41L1 TNFRSF12A DSG2 PTPRS BSG PTGER4 IFNGR1 EDNRB PDGFRB AR NOTCH2 GJC1 EGFR ADORA2B PVR TNFRSF1A GLG1 PTGIR PTGDR TMEM219 IGF1R NTRK2 EDNRA VASN TNFRSF21 ADGRE5 RORA ACKR4 CD74 FRZB GRIA3
Column: ADVS-11-2307129-s003.xlsx-CellPhoneDB-Receptor

Genes (660): MST1 WNT10A CXCL13 DSG1 IL1A LTA NAMPT EFNB3 EDIL3 TCTN1 IL15 SELPLG GDF11 CD6 EPCAM MICA CD177 HP LEFTY2 FGF18 IL17B SEMA3G CIRBP DHH ORM1 WNT16 CD59 LY86 HLA-A MUC1 AANAT CXCL9 CNTN2 NLGN3 GLG1 LY9 PYY MADCAM1 PODXL2 ICOS APP WNT1 SFTPD LGI1 COL3A1 PSEN1 EFNA1 MRC1 CD200R1 MMP13 SEMA4C C3 PDGFC SEMA6A RAET1L SLPI PDGFB EDN2 CYTL1 COL4A5 ANXA1 NTS FGF13 ANGPT1 CD86 CD274 ICOSLG IL17C PPBP RNASE2 IL5 SDC2 ADAM28 IL17F SLITRK6 TNFSF4 LRPAP1 NODAL NRG2 IL1RAPL1 IL1B CD48 C4B ECM1 GDF6 CXCL16 CCL11 SLAMF7 BAG6 IL19 COL4A6 TIGIT ADAM15 EFNA4 HRAS F8 NTF3 NPNT SECTM1 CD226 IL6 NCAM1 CD55 NXPH3 IL36RN CEL CD99 RLN1 GDF9 SIGLEC1 TGFA TNC ADM PLA2G10 MMP2 CRTAM CD47 CCL22 PDCD1LG2 CCL21 NRG4 MYL9 JAM2 LIPH PROC NTF4 ENHO SLITRK5 THBS2 MMP9 ST6GAL1 GRP CLCF1 EBI3 TNFSF15 SEMA6D NLGN4X TNFSF13B CALCB FGF2 CD9 CEACAM5 PTPRC GPC3 FAM3D EDN1 IL22 ADM2 TG ITGB2 SLURP1 DEFB4A GNAS ADAM10 ARF1 FAM3C ZP3 ACE PTGS2 XCL2 IFNE EFNB1 LGALS9 SPON1 PLTP CXCL17 SEMA3A TGFB1 CCL8 TFPI TNFSF18 SIRPA COL9A2 SEMA3C RPS19 FGF7 SERPINA1 LCN1 GPI DLL1 CCL27 SERPINE1 NID1 IL23A CNTN4 A2M IGF2 CXCL5 PLA2G2A TNF ICAM2 ULBP1 PMCH PIP COL9A1 CXCL12 IFNK NTN1 CD80 WNT5A GIP ULBP2 CD52 APLN SOST IL33 MUC7 SEMA4G HLA-B PDGFA CD44 CNTF YBX1 RSPO1 SEMA4A ADCYAP1 FN1 ANPEP LAMA1 VEGFC INHA BGN LIF NTNG1 WNT2B ANG C1QB PTHLH EFNA2 NPPA JAM3 APELA SFRP2 CNTN1 TNFSF14 CD24 BMP6 IGFL2 THBS1 GDNF FGF16 DKK4 FBLN1 CD96 NTNG2 CXCL2 IL11 BMP7 LAMA2 BDNF SEMA4D SPP1 HSP90AA1 IL18 F11R HEBP1 CXCL11 CX3CL1 BMP3 VIP CORT EFNA5 CSF1 MIF EPO PODXL GH1 ALB CSF3 PRL TGFB2 SEMA3E TCN1 CXCL3 IGFBP4 CCK TNFSF8 RARRES2 SIRPB2 CCL18 EGF OXT HLA-C COL2A1 CCL7 MMP1 FNDC5 LTBP3 TGFB3 DEFB1 IL27 XCL1 IL17A CD84 DLK2 S100A9 CD40LG TF DKK1 SEMA7A CXCL1 NRTN PGF KLRB1 COL8A1 KISS1 CXCL8 LGI3 COL4A3 AGT APOD BMP2 WNT3A CADM1 IL20 DLL4 IL12A CLEC2D GHRL SERPINE2 CDH1 CD160 ADGRB1 DCN APOE TNFRSF14 IGFL1 AREG NLGN2 FGF1 POSTN SPN NELL2 CTF1 ULBP3 SLIT1 FGF5 IL7 CCL25 WNT3 IGFL3 RAET1G PECAM1 ICAM1 MFGE8 CCL2 SEMA5A LGALS3BP SERTAD1 HLA-G FGF19 MMP7 RGMA CCL16 ADAM23 MATN1 POMC BSG VIM DSC1 ANOS1 IL13 IGF1 BST2 SPON2 FGF9 LRFN3 MCAM CP SPX MMP12 IL10 BMP8A LPL ICAM3 CEACAM1 ANGPTL1 ADAM9 CLEC11A GNAI2 ARTN PTPRK TAC1 NCR3LG1 INHBA CLEC2B CNTN6 HCRT PSAP ADAM11 CD70 COL1A1 TNFSF11 SERPING1 HLA-F ICAM5 PF4 LGI4 ROBO2 CD200 SLAMF6 EPGN LAMC2 NLGN1 GAS6 SNCA SAA1 LIPC SCGB3A1 TGM2 GZMB COL5A2 GRN CAMP LGALS3 LRFN5 VTN ICAM4 ANGPTL2 EPHA4 IL12B KLRF1 HAS2 PROS1 COL11A1 F13A1 UCN2 CHAD TNFSF10 ADAM12 CRIPTO WNT7A SPINK1 IFNB1 VEGFB ALCAM NTRK3 SERPINF1 CXCL6 SEMA3D F7 COL5A3 COL4A2 LCN2 LRRC4B PCSK9 EDN3 FGL1 DNAJB11 COMP EFNA3 CD14 CD22 PTMA PRG4 DSG2 NPPC CXCL10 SST CCL23 CD244 TSLP CALR COL9A3 LTB TIMP2 GREM1 MFNG TNFSF13 CGA IL26 SFRP1 FGF10 CD209 ADAM17 CFP RSPO4 ANGPT2 CCL4 L1CAM NMU HGF LHB CTHRC1 WNT9A GDF7 IL16 COL14A1 FGF17 NRG1 NRG3 EREG VCAM1 LTBP1 VWF GAL SIRPG THPO ADGRE5 APOB INHBB ZG16B DSC2 SELE BMP4 SLAMF1 PTN SCT SLIT3 FBN1 RLN2 PLAU EFNB2 PDGFD RBP4 ASIP CCL26 KITLG CD28 IL24 RSPO3 TNFSF9 SLIT2 CLEC4G RPH3A BTLA CXADR LAMB1 VASP TFF3 RTN4 DKK2 C1QA F12 WNT6 SERPINC1 FLT3LG CD2 CADM3 WNT5B NTN4 MICB LTF PSPN LAMA5 CD1D EFEMP1 C5 LILRB4 NDP AGRP ROBO1 IFNG CCL24 COL5A1 CCL17 CCL3 PRND CRLF1 FAT4 QRFP PTPRZ1 ITGAV ANXA2 FGF22 SOSTDC1 MSMP CCL14 IL2 CFH HMGB1 VEGFA CD34 RELN JAML TIMP3 SHANK1 CCL5 WNT2 NMB CCL13 HBEGF RAET1E WNT7B SEMA3F HSPG2 AZGP1 LAMA3 C4A WNT10B WNT11 CSF2 IL32 MSTN CXCL14 CGN COL18A1 OSM RSPO2 EDA CRP WNT4 S100A8 WNT9B SEMA6B MMRN2 AGRN PVR FSTL1 CCL20 TNFSF12 AMH MDK HAVCR1 IL1RN LGI2 DLK1 FZD8 UCN CCL19 DLL3 COL4A1 OMG PF4V1 JAG2 PTDSS1 PLAT GDF5 SEMA4B PTPRM HLA-E TIMP1 CCL28 LAMB2 BTC SEMA3B PNOC B2M TIMD4 VCAN SLITRK2 DSC3 COL1A2 NGF IL34 PENK FASLG LEAP2 COLQ RGMB LGALS1 ANGPT4 CD58 DAG1 IL21 CD38 CALCA F10 IFNL1 JAG1
Column: ADVS-11-2307129-s003.xlsx-NATMI-Ligand

Genes (564): TMEM67 JMJD6 ABCA1 KREMEN2 NCAM1 SDC1 DIP2A IFNGR1 IL15RA PTPRG DPP4 F3 IFNGR2 TGFBR3 ADGRG1 FZD2 FZD8 EGFR IL6ST CCR5 LRP5 LPAR2 CXCR2 CCR10 PLSCR4 NTRK3 FPR3 CD38 PILRA LRP6 TBXA2R FZD5 ROR1 CD82 ITGA1 ITGA6 ADCY1 VIPR1 ADRA2A LRRC4 IFNAR2 RYK SORT1 IL20RA NTRK2 CD47 GRM5 AMHR2 TLR6 CD151 IL1R2 IL36R DDR1 IL12RB2 ITGB5 ASGR1 GPR151 APP CCR4 ACKR4 IL2RA CD74 NPR3 CXCR6 KLRF1 TNFRSF21 OLR1 MARCO ITGA7 LRP8 PTPRK ASGR2 MERTK CD2 ITGB8 EPHA7 UNC5B CXCR3 ATP1A3 LY9 KIT ITGA8 DCC CD33 CD300LB GRIN2D DSG4 BMPR1B MMP24 CX3CR1 CSF1R CCR3 KCNJ10 CRLF3 IL18R1 LILRB2 FZD10 JAM3 SDC4 CXCR4 ERBB3 LILRA4 ENG SIGLEC1 C3AR1 ICOSLG PTPRM CD6 JAML LPAR4 DSG3 DDR2 EPHB3 SLC16A1 ADAM22 SLC16A7 DCBLD2 LRP11 TNFRSF13B PECAM1 PTPRB CRLF2 NRP1 P2RY14 APLP2 ACKR3 CSPG4 IL17RA BCAM DSG1 ICOS GPR37 CALCR CD8A TNFRSF14 CSF2RA NEO1 GIPR KIR2DL4 CD53 GRPR MC1R BMPR1A AMFR CD7 IL10RA TYROBP FZD4 IL2RB NTSR1 CAV1 OPRL1 ITGA9 CD81 KLRD1 PTPRJ NPFFR2 LPAR1 ACKR2 C5AR1 STX1A JAM2 LRRC4C CHL1 IL27RA PTK7 LGR6 TNFRSF9 DSG2 NRXN3 PTGDR CD72 IL6R ITGAM KCNJ15 LHCGR IL4R PRLR TLR2 ITGA10 PLXNA3 CCR7 OPRD1 BOC IL21R IGF2R P2RY12 VLDLR SCARF1 KLRB1 IL17RC PVRIG NRXN1 IFNAR1 EPHB4 FZD9 PTCH2 CD22 GPC1 FAP ROR2 CD200 CD180 UNC5A RPSA ACVR2B CNTFR SIGLEC5 RTN4R RAMP1 EPOR CD96 TACR2 SLAMF7 CD79A FZD1 CADM1 DSC3 IL13RA2 S1PR2 EPHA5 HMMR CADM3 F2R IL2RG LEPR SIGLEC10 ITGB4 EPHB6 CD63 LTBR KLRK1 DAG1 CMKLR2 GPIHBP1 RGMB SELP MCHR1 ITGAV IL17RB GPC4 CD28 LRP1 TREM2 IL11RA GP1BA ITGB1 ADRA2B TSHR TNFRSF1A PTCH1 FLT4 SORL1 CNTN1 KIR3DL2 TSPAN1 CCR6 LAIR1 NPR2 ITGB3 ITGAE NOTCH2 ALCAM CD69 GPR75 MAG KREMEN1 BAMBI TNFRSF10C CD84 GPR35 IL13RA1 VIPR2 CD274 LILRB1 PVR TYRO3 CD48 CCR2 PILRB NRCAM ITGA2 IL17RE CD93 NCR3 TLR5 FGFRL1 ENO1 SPN L1CAM IL20RB NGFR APLNR GFRA2 CD80 LGR4 FPR1 XCR1 SLAMF1 SLC40A1 ROBO1 FZD6 GP6 IL3RA ST14 DCHS1 KIR3DL1 PDCD1 CD200R1 CD320 CD248 FZD3 CCKAR GFRA3 CD1D SCN8A CR1 FPR2 ERBB4 IGFLR1 HLA-F TNFRSF10B LMBR1L OSMR CMKLR1 EPHB1 FAS EPHA4 KLRC2 CXADR IFNLR1 KIR2DL3 EPHA1 ATRN SELL NTRK1 ACVRL1 DYSF CD86 PLAUR NRXN2 PLD2 OXTR CSF2RB THY1 GHR FZD7 ACKR1 EPHB2 PDGFRA NCR1 IL1R1 TNFRSF11B PLXNA4 CNTNAP1 CANX TNFRSF11A FGFR3 EPHA2 TACR1 ITGB6 EFNB1 ADGRL1 CD4 TGFBR1 EPCAM OGFR IL1RAPL1 SIGLEC9 PTPRD PLXNB2 CD226 TNFRSF10A KLRG1 RHBDL2 MET BDKRB2 CD40 TNFRSF17 LGR5 TIGIT PITPNM3 IL22RA1 TEK LINGO1 ROBO4 MTNR1A PLXDC1 RAMP2 AR CKAP4 LRFN3 TNFRSF10D ITGB2 RXFP1 ITGA4 TNFRSF4 TNFRSF8 IL18RAP ADGRE5 RTN4RL2 LSR RET AXL KLB TREM1 TIE1 LPAR3 ITGB7 EDA2R PLXNB1 NMUR1 TNFRSF25 MST1R NCSTN LIFR CCR8 SCN5A ITGAX PLXNC1 GALR3 PTPRF CD1B CD9 FLT3 CCR1 CFTR CD36 MUSK GPR19 ACVR1 TFR2 NOTCH3 PTPRC PLXDC2 PLXNA2 LAMA4 C5AR2 BMPR2 FLT1 ITGA5 MPL CNR1 CSF3R SLAMF6 TNFRSF1B FGFR2 CRHR1 MCAM IL10RB NPR1 CD46 ADORA1 SELE ADRB2 PTH1R EDNRA SDC2 TNFRSF18 HHIP CD44 HAVCR2 F11R ITGA11 PLXNB3 TNFRSF13C LRFN5 LDLR GPR39 IL12RB1 ITGA2B ADCYAP1R1 TFRC SSTR2 NOTCH4 IGF1R TGFBR2 LAG3 NT5E CDON CD19 CTLA4 PRTG PLXND1 DSC1 CD163 THBD PDGFRB APCDD1 CRTAM AGTR1 ADAM11 TLR4 PROCR CD244 NPY1R PLA2R1 VASN ACVR1B CXCR5 PTPRS HAVCR1 RAMP3 CD160 PLXNA1 RNF43 NRP2 ZNRF3 PTPRZ1 ROBO3 FGFR4 CD209 CLEC2B ADAM23 CLEC14A BTLA SIRPA LRP2 IL33R CHRNA7 FLOT1 RTN4RL1 CRLF1 KISS1R GHSR AVPR1A ERBB2 ITGAL KDR ACVR1C PTGDR2 INSR CD55 ITGA3 PLSCR1 SSTR1 KLRC1 ADORA2B SIRPG TNFRSF12A EPHA3 CHRM3 CNTNAP2 EDNRB MRC1 CD27 IL7R SCARB1 SDC3 FGFR1 ICAM3 RXFP3 CLEC2D CALCRL LRP4 ACVR2A CCRL2 NOTCH1 TNFRSF19 ROBO2 IL1RAP UNC5C GFRA1 STRA6
Column: ADVS-11-2307129-s003.xlsx-NATMI-Receptor

Genes (17): IL1RN GNAI2 INHBA DLL1 FN1 LRPAP1 CALR JAG1 APP HSP90AA1 HLA-B ADAM17 HBEGF TGFB1 PSEN1 HLA-A APOE
Column: ADVS-11-2307129-s003.xlsx-Scriabin-Ligand

Genes (23): TGFBR2 ITGB6 LRP1 ITGB3 LRP8 F2R NOTCH4 ITGA3 ITGA8 SDC2 ACVR2A NOTCH1 LILRB2 IL1R2 TNFRSF21 ITGA4 TGFBR3 CD74 EGFR SORL1 CD9 LDLR NOTCH3
Column: ADVS-11-2307129-s003.xlsx-Scriabin-Receptor

Genes (839): ZBTB10 RFX5 SMAD4 NCOA1 NFKB2 ADNP SOX9 ZSCAN29 HMG20A SP1 STAT3 RXRA MEF2D REST ZNF581 ZNF608 JDP2 MYPOP CSRNP2 CHAMP1 ZNF787 RREB1 ZNF354A IKZF5 GTF2IRD1 ATF5 FOXK1 GLYR1 ZNF32 SATB1 VEZF1 HSF2 ZNF83 CREB5 ZBTB4 ZNF506 ZNF785 ZNF24 SP2 SNAPC5 NFYA SP3 AHCTF1 SOX8 ZNF773 ZNF12 ATF7 GTF2B HIVEP1 JAZF1 ZBTB1 ZHX2 KDM5B ZNF740 RFX8 TBX2 ARNT TOPORS HES6 NR1D2 AKNA TIGD5 CREB3 ZNF844 SMYD3 ZEB2 SNAPC2 ZFP62 SREBF2 ZNF516 USF3 TBPL1 EBF1 FLYWCH1 HMBOX1 ELF4 ZNF526 NFE2L1 PLAGL1 ZNF585B THAP1 NR4A1 ZSCAN32 PATZ1 ZNF410 NFIX GLIS3 IRF9 ZBTB9 ZNF514 RBSN ZNF605 ZNF28 SKIL CREBZF IRF1 ZBTB34 TBX18 THAP12 GLIS2 ZNF343 MEF2A CREBL2 HIF1A ZNF791 ZNF623 ZBTB38 ZNF550 MEIS1 ZBTB5 BMAL1 KLF12 ZNF26 ZNF350 ZNF75D ZFP69B ZBTB48 ZNF692 FOXO4 ZNF250 PA2G4 ZFX PRDM10 ZFPM1 SP140L CENPT ZNF621 ZNF251 ZSCAN20 IKZF4 ZNF449 ZNF770 ZNF567 MGA ZNF784 NFIL3 SOX13 LCOR RARA TSHZ1 ASH1L ZNF225 VDR ZNF583 ZNF322 FOXJ2 SETDB1 ZBED6 ZNF609 ZNF496 ZNF438 RARG CGGBP1 DEAF1 E2F7 KMT2A NR4A2 ZKSCAN1 KLF2 DZIP1 ZNF25 HES1 STAT2 FOSB NKRF ZNF587 DLX1 IRF2 PHF21A JUND ZNF383 ZNF33A BMAL2 NFYC PCGF2 GATAD2B MAX MEIS2 ZNF471 HMGN3 TCF21 ZNF574 ATOH8 ZNF304 ZSCAN9 BARX1 ZNF276 ZNF821 ZNF287 ZNF562 ZNF292 ZNF570 ETS1 ZZZ3 ZNF529 THAP6 TFAP4 PRDM1 ZNF780B TCF7L2 ZNF140 ZNF180 EGR1 TCF7 XPA NR1H3 ZFP82 ARID2 ZBTB14 ZNF408 ZFP30 TTF1 ZBED11 MECP2 FOXM1 MZF1 ZBTB41 ZNF212 ZNF282 ZBTB8A MBNL2 MAFF ZBTB44 FOXJ3 PREB ZNF641 ZNF548 ZNF316 ZNF324 ZNF425 ZSCAN12 ZFAT FOXC1 DOT1L JRK SIX5 ZNF780A GABPA TFCP2 ATF3 ZNF135 TEAD3 ARID5A ZNF224 GMEB1 ZBED5 ZNF668 TWIST1 POU2F1 ZSCAN2 UBP1 ZNF585A ZBTB39 MXD4 RFX1 MBD2 MTF2 ZFP41 HSF1 ZNF211 HIVEP3 ZNF549 BAZ2B RUNX2 MYSM1 NFIC TBX3 GLI2 MBD4 ATF2 ZNF618 ZNF518A ZNF616 SIX2 ZGPAT NFAT5 ARNT2 SOX12 E2F1 ZNF445 ZBTB35 ZNF76 OSR2 NCOA2 ELK3 FOXP4 DNTTIP1 ZFP64 MTERF1 KLF13 GPBP1L1 NFIA ZNF589 GMEB2 GLI3 ZNF416 STAT1 MAFG RELA ZNF22 ZNF266 ZNF777 ZNF615 MAFB BRF2 TCF7L1 KCNIP3 GTF3A ZNF200 ZNF213 ZNF16 NPAS2 ZNF333 PPARD ZNF160 MBD3 YY1 ZNF426 ZNF398 DR1 NFATC3 THRB FOXP1 ZNF236 ADNP2 ZNF569 TFAP2C ZBTB22 MITF ZNF655 CREM TERF2 ZFP1 TCFL5 SNAI1 ZNF277 CXXC1 ZNF846 OSR1 ZNF584 GLIS1 CREB3L4 AEBP1 ZNF337 SPEN ZNF335 NACC2 TCF20 ZNF764 ZNF469 ZNF776 MAF ZNF281 MEF2C ZNF701 ZNF512 MYC CREB1 ETV4 ZNF518B ZBTB21 ZNF772 ZFP90 ZNF517 PRDM2 BHLHE40 FBXL19 NR2F2 JUN ZNF592 ZNF41 ZBTB12 ZSCAN18 ZNF649 NR3C1 ZNF470 ZNF260 ATF4 RORA SALL2 ZNF362 AEBP2 ZNF561 THAP5 NFATC1 ZNF688 ZNF524 FOXK2 ZNF652 ZNF264 ZBTB43 NFE2L2 POGK ZNF510 ZBED4 PRRX2 AKAP8 ZNF653 SAFB ZBTB17 ZNF81 GPBP1 ZNF827 PLAG1 THAP8 BBX ZNF84 FOS ZNF134 FOXF2 ZNF143 MTF1 CARF KLF9 ZNF865 SNAI2 REPIN1 ZNF234 TWIST2 ZBED3 HLX SRCAP ZNF528 ZNF721 ZNF227 ZBTB11 BPTF CEBPZ ZNF35 AHR NFIB NFKB1 CENPB TCF3 ERF ELK4 MSX2 ZNF155 ZNF415 TET2 ZNF775 KLF3 ZNF229 SP110 JUNB CUX1 ZNF746 ZNF423 PRMT3 ZNF219 PURA ZNF557 ZNF75A NPAS1 ZNF79 PRDM8 ZNF503 TCF4 ZNF419 ZNF326 AR ZNF2 ZEB1 TGIF1 ZNF706 KLF7 ZSCAN25 ZSCAN30 FOXO3 GATA2 NR2F6 DLX2 ELF2 TFDP2 ZNF23 ZFHX3 EPAS1 THAP3 RFX2 ZNF432 ZHX1 ZNF286A ZBTB18 ETV5 THYN1 PURB ZNF507 RFX7 TET3 ZNF805 ARID5B ZNF202 ARID3A ZNF880 ZSCAN26 ZNF800 ZNF317 HBP1 DBP ZNF44 ETS2 KDM2B BACH1 STAT5A ZNF37A ZNF18 FOSL1 PRRX1 SNAPC4 ZNF207 CSRNP1 ZBTB24 ZNF346 TERF1 SCMH1 TBP ZNF239 AKAP8L ZNF628 MBD6 SON ZNF703 MEIS3 TEAD1 THAP11 PRR12 E2F3 CAMTA2 HMGA2 RELB IRF3 ZNF500 TRERF1 ZNF532 ZBTB7B DMTF1 ZKSCAN5 E2F6 EBF3 CTCF TSHZ3 ZNF71 FOXF1 ZNF248 IRF7 ZNF136 DDIT3 PRDM4 ZIK1 L3MBTL3 ZNF354C PBX3 REXO4 ZNF74 MLXIP PCGF6 NR4A3 BNC2 RBAK CENPX MXI1 MSANTD3 ZNF148 ZNF786 AHDC1 HEYL PPARG ZNF300 ZKSCAN4 ZNF263 ZNF639 ZNF320 YBX3 ZNF480 IRX3 HIC1 SMAD1 CPEB1 SKI ZNF319 NFYB USF1 TEAD4 ATF1 ZNF654 DRAP1 SGSM2 MTERF3 ZNF347 GATAD2A ZNF436 ZNF646 KAT7 ZNF45 ZNF283 ZNF700 NFXL1 FOXD1 ETV1 ZNF830 ZNF468 NRF1 HINFP ZNF664 ZNF558 KLF5 ZNF783 PHF1 ZFHX4 ZNF766 ZNF580 ZNF358 ZNF677 ZNF254 ZNF384 ZNF513 MTERF4 FOXN2 DLX3 ZNF395 ZNF414 BHLHE41 POU2F2 SMAD3 HMG20B KLF6 ATF6B ZNF644 ZNF318 CLOCK TGIF2 CEBPB ELF1 ZNF407 SP100 EBF2 ZNF3 HMGA1 TRAFD1 ZNF446 E2F4 KLF11 ZNF195 CC2D1A LIN54 PAX3 DPF3 ZNF672 ESRRA FLI1 NAIF1 TSC22D1 FOXC2 MAFK MYNN PBX1 FOSL2 GLMP ZNF696 CHCHD3 ZNF559 ZBTB47 IRX5 DNMT1 FOXN3 ZXDB ZNF841 MECOM STAT5B ZNF707 ZNF275 ZNF181 KIN ZNF217 ZNF710 ZNF606 ZNF34 CEBPG THRA ZNF544 ZNF280D ZBTB40 ZXDC KLF10 WIZ ZBTB33 SATB2 LHX8 ARHGAP35 ZNF577 SREBF1 ZNF444 ZNF687 ZNF385A ELK1 GLI4 TIGD6 ZNF473 NFATC4 MNT ZBED1 ZBTB6 ANKZF1 HOMEZ ZNF394 ZNF205 SMAD5 CEBPD CREB3L1 ZNF7 KMT2B NR1D1 EEA1 MSANTD4 ZNF627 NFX1 STAT6 ZNF146 CREB3L2 ZNF133 GTF2IRD2 ZNF184 BAZ2A FIZ1 USF2 ZNF302 ATMIN GZF1 ZKSCAN8 ZNF48 PBX2 NR2F1 MSX1 ZNF268 ZBTB20 ETV3 ZFP91 FOXO1 SETBP1 ZNF142 SHOX2 MYBL2 ZNF629 ZNF331 ZNF579 ZNF226 PKNOX1 SMAD9 TIGD2 POU6F1 CDC5L PLSCR1 NCOA3 JRKL YBX1 ZBTB45 ZBTB7A ZNF174 TRPS1 TMF1 TEF ZNF691 RUNX1 ZNF511 TFE3 TP53 ZNF462 E4F1 ZNF568 ZNF189 SRF PITX1 MXD1 TEAD2 ZFP28 PRDM15 TBX1 ZBTB2 SIX1 HIVEP2 MSC ZNF33B ZNF689 RXRB TCF12 ZNF428 THAP7 RBCK1 PRDM16 ZNF451 XBP1 ZNF768 RBPJ ZNF274 GTF2IRD2B RLF ZBTB25 NR2C2 BCL6 PLAGL2 KDM2A ZKSCAN2 NR1H2 ZNF667 GATA6 ZNF771 ZNF576 KLF16 KCMF1 KLF4 SAFB2 ZNF598 EGR3 ZNF397 MBD1 MAZ SIX4 NR2C1 ZNF329 SOX4 TFEB ZNF521 PPARA ZNF697 CXXC5 GTF2I ZNF747 ZSCAN21 SLC2A4RG ETV6 ZNF778 CIC ZNF614 TFAP2A ZNF91 ZNF175 ZNF121 ZNF232 ZNF512B
Column: ADVS-11-2307129-s005.xlsx-D_IB-ID; ADVS-11-2307129-s005.xlsx-D_IB-Description; ADVS-11-2307129-s005.xlsx-nD_IB-ID; ADVS-11-2307129-s005.xlsx-nD_IB-Description; ADVS-11-2307129-s005.xlsx-D_nIB-ID; and 3 more

Paper: PMC11132030
